Paper: PMC7117769
Gene lists read by software from the paper's tables and supplementary files (Rummagene). Names were converted to human gene symbols, whatever the organism studied; row order is not kept.

Column: pone.0231082.s001.xlsx-Nutrient-Core; pone.0231082.s001.xlsx-Trace_element-Core
Caption: (XLSX)  Click here for additional data file
Genes (5): C2, SLC25A5, C3, C4A, CD4
